Paper: PMC9103331 (part 4 of 6)
Gene lists read by software from the paper's tables and supplementary files (Rummagene). Names were converted to human gene symbols, whatever the organism studied; row order is not kept.

Column: 12967_2022_3424_MOESM4_ESM.xlsx-19-gene
Caption: (Fig. 1B). Significantly differentially expressed genes in each cluster are shown in Additional file **4**  Additional file 4. Table S2. List of signature genes expressed in cell clusters
Genes (1692): A1BG, A1CF, A4GALT, AAK1, AAMDC, AAMP, AANAT, ABAT, ABCA3, ABCA5, ABCC8, ABHD11, ABHD16A, ABHD2, ABHD3, ABI2, ABLIM2, ACAD10, ACADVL, ACAT1, ACOT13, ACOT2, ACOT7, ACP1, ACSL1, ACSL6, ACTG1, ACTL6B, ACTN1, ACYP2, ADH1A, ADI1, ADIPOR1, ADM, ADRB2, AFF4, AFTPH, AGFG2, AGPAT1, AGTR1, AHCYL1, AHI1, AIG1, AK1, AK6, AKAP9, AKR1C2, AKR1C3, AKR1C4, AKR7A2, AKT1S1, ALAD, ALAS1, ALDH1A1, ALDH2, ALDOA, ALG14, ALKBH7, ANAPC11, ANAPC13, ANAPC15, ANAPC5, ANG, ANK3, ANKH, ANKUB1, ANTKMT, ANXA13, ANXA7, AOPEP, AP1M2, AP1S1, AP2M1, APBB1, APEH, APIP, APLP1, APOBEC2, APOH, APOO, APP, AQP3, ARC, ARF3, ARF5, ARFGAP3, ARFGEF3, ARFIP2, ARG2, ARHGEF12, ARHGEF26, ARHGEF28, ARHGEF38, ARHGEF9, ARL1, ARL15, ARL3, ARL5B, ARL6IP4, ARMCX3, ARSA, ARVCF, ASAH1, ASGR1, ASPHD1, ASRGL1, ASS1, ATAD3C, ATF3, ATF4, ATN1, ATOX1, ATP1A1, ATP1B1, ATP2A2, ATP5F1A, ATP5F1B, ATP5F1C, ATP5F1D, ATP5IF1, ATP5MC1, ATP5MC2, ATP5MC3, ATP5MF, ATP5MG, ATP5MK, ATP5PD, ATP5PF, ATP6AP1, ATP6AP2, ATP6V0A1, ATP6V0C, ATP6V0E1, ATP6V0E2, ATP6V1D, ATP6V1F, ATP6V1G1, ATP9A, ATRAID, ATXN10, AUH, AUP1, AURKAIP1, AZGP1, B3GAT3, B3GNT7, B4GALT7, B9D1, BACE1, BAD, BAG1, BAIAP2, BAMBI, BBLN, BCAM, BCL7B, BCL7C, BDH1, BEX1, BEX2, BEX3, BEX4, BEX5, BFAR, BLMH, BMERB1, BNIP3, BOD1, BOLA3, BPHL, BRK1, BSCL2, BSG, BSPRY, BTF3L4, BTG2, BTG3, BUD23, BUD31, C11orf58, C11orf71, C11orf96, C12orf57, C12orf75, C14orf132, C18orf32, C19orf53, C1D, C1QBP, C1orf122, C1orf210, C21orf58, C22orf39, C2CD4B, C5orf15, C6orf89, C8orf82, C8orf88, CACNA1A, CACNA1C, CACNA1D, CACNA2D1, CACNB2, CADM1, CADPS, CALCOCO2, CALCR, CALD1, CALM2, CALY, CAMK1, CAMK1D, CAMK2B, CAMLG, CAMTA1, CANX, CARD10, CARHSP1, CAVIN1, CBFB, CBLC, CBR1, CBX6, CCDC106, CCDC107, CCDC124, CCDC25, CCNB1IP1, CCND2, CCS, CCT3, CCT5, CCT7, CD24, CD2BP2, CD46, CD59, CD63, CD81, CD9, CD99L2, CDCP1, CDH1, CDHR3, CDHR5, CDIP1, CDK10, CDK14, CDK4, CDK5R2, CEACAM1, CEBPD, CEBPZOS, CELF3, CEP15, CEP57, CES1, CES4A, CFAP210, CFAP298, CFAP36, CFAP410, CFAP68, CFL2, CHCHD10, CHCHD2, CHCHD5, CHD9, CHDH, CHGA, CHGB, CHID1, CHMP2A, CHMP3, CHMP4B, CHPF, CHST9, CIAO2A, CIAO2B, CIBAR1, CIDEB, CIMAP1C, CIRBP, CISD1, CISD3, CIZ1, CKB, CKS2, CLASRP, CLDN12, CLDN3, CLDN7, CLEC11A, CLGN, CLIP3, CLPP, CLPTM1L, CLSTN1, CLTA, CLTB, CLTRN, CLU, CMBL, CMIP, CMTM8, CNBD2, CNGA3, CNIH1, CNOT7, CNP, CNRIP1, COA3, COA4, COA5, COL22A1, COMMD1, COMMD9, COMT, COMTD1, COPE, COPRS, COPS4, COPS6, COPS9, COPZ1, COQ4, CORO1C, COX11, COX14, COX17, COX5A, COX5B, COX6A1, COX6C, COX7A2, COX7A2L, COX7C, COX8A, CPB2, CPE, CPEB4, CPLX1, CPLX2, CRACR2A, CRAT, CRB3, CREB3, CREBL2, CRELD1, CRMP1, CRY2, CRYGD, CRYL1, CRYM, CSNK1A1, CSNK1D, CSRP1, CST3, CSTB, CSTPP1, CTBS, CTNND1, CTSF, CTSL, CTTN, CUEDC2, CUTA, CUX1, CXADR, CXXC5, CYB561, CYB5R1, CYB5R3, CYC1, CYSTM1, CYTH2, DAAM1, DAB1, DAP, DAPK3, DBNDD2, DCTN1, DCTN2, DCTN3, DCTN4, DCXR, DDB1, DDIT3, DDOST, DDRGK1, DDX1, DDX24, DEMA1, DENND11, DEPP1, DEPTOR, DGCR6L, DHPS, DHRS4, DHX29, DHX30, DIRAS3, DLGAP4, DMKN, DNAJB11, DNAJB2, DNAJB9, DNAJC1, DNAJC12, DNAJC18, DNAJC19, DNAJC27, DNAJC30, DNAJC4, DNAJC7, DNALI1, DNM1, DNPH1, DOP1B, DPH1, DPM3, DPP7, DPY30, DPYSL2, DRAP1, DSCAML1, DSP, DST, DSTN, DTX3, DUSP26, DUSP3, DUSP8, DXO, DYNC1H1, DYNC1I1, DYNC1LI2, DYNC2I2, DYNC2LI1, DYNLL1, DYNLRB1, EAPP, EBNA1BP2, ECE1, ECHDC2, ECHS1, ECI1, ECI2, EDF1, EEF1A2, EEF2, EEPD1, EFHC1, EFNA1, EGR1, EGR3, EGR4, EHBP1, EHF, EI24, EID1, EIF1B, EIF2B4, EIF4A2, EIF4B, EIF4H, EIF5, ELAPOR1, ELF3, ELL2, ELMO1, ELOB, ELOF1, EMC10, EMC4, EMC7, EMP2, ENO2, ENOSF1, ENTPD2, EPAS1, EPCAM, EPHX2, EPN2, EPS8L2, ERBB3, ERG28, ERGIC3, ERH, ERI3, ERICH5, ERLEC1, ERLN, ERN1, ERP29, ERRFI1, ESD, ETFB, ETFRF1, ETS2, ETV4, ETV5, EXOSC4, F10, F11R, F5, FAAP20, FABP5, FABP6, FAF2, FAIM, FAM131C, FAM133B, FAM162A, FAM167A, FAM174A, FAM174B, FAM20C, FAM229B, FAM53C, FAT1, FBLIM1, FBXL15, FBXO2, FBXO32, FBXO9, FBXW7, FDX1, FGF14, FGFR1, FGFR4, FHL2, FHOD3, FIBP, FIS1, FKBP1B, FKBP2, FKBP3, FKBP4, FKBP8, FLNB, FLOT1, FLYWCH2, FMC1, FN3K, FNDC3A, FOSB, FOXA2, FOXO1, FOXP4, FRA10AC1, FUNDC2, FXYD2, FZD5, G3BP2, G6PC3, GABARAP, GABARAPL2, GABRB3, GADD45A, GADD45B, GADD45G, GADD45GIP1, GALNT11, GALNT14, GAMT, GAPDH, GAS2, GAST, GBA1, GCAT, GDAP1L1, GDI1, GEM, GET1, GET3, GET4, GFPT1, GFRA1, GFUS, GGT7, GHDC, GHRH, GHRL, GINM1, GLRX5, GLT8D1, GNAI1, GNAO1, GNAS, GNB2, GNB5, GNG10, GNG12, GNL1, GNPTG, GOLGA2, GOLGA7B, GOLM1, GOLPH3, GOLT1A, GOSR1, GPAT3, GPBAR1, GPI, GPR160, GPRC5C, GPS1, GPX2, GPX3, GPX4, GRHPR, GRK3, GRSF1, GSE1, GSTM2, GSTM3, GSTO2, GTF2A2, GTF2F1, GTF2I, GTF3C1, GTF3C6, GUCY2C, H1-0, H1-10, H1-2, H2AJ, H3-3B, HACD3, HACL2, HADH, HADHA, HADHB, HAGH, HAP1, HARS1, HAX1, HCFC1R1, HDAC5, HDGF, HDGFL3, HDLBP, HEBP1, HEBP2, HEXB, HIBCH, HID1, HINT1, HINT2, HIPK2, HM13, HMGB3, HMGCR, HMGN2, HMGN3, HNF4A, HNRNPA0, HOMER2, HOOK1, HOOK2, HPRT1, HRAS, HSBP1, HSD17B10, HSD17B8, HSP90AB1, HSP90B1, HSPA5, HSPA9, HSPB1, HSPB6, HTATIP2, HYI, HYOU1, IAH1, ICA1, IDH1, IER3, IFI6, IFT22, IFT27, IFT43, IGFBP5, IL15RA, IL17RB, IL17RE, IL1R1, IL1RAP, IL20RA, IL6R, IL6ST, ILK, INA, INPP1, INSR, IP6K2, IRF1, IRF2BP2, IRF6, IRS1, IRS2, ISCU, ISOC2, ISYNA1, ITFG1, ITGB1BP1, ITM2C, IVD, JADE1, JAGN1, JAM3, JPT2, JTB, JUN, JUND, JUP, KCMF1, KCNA1, KCND3, KCNH2, KCNH6, KCNJ6, KCNMA1, KCTD12, KDELR1, KGD4, KHK, KIAA0319, KIAA1191, KIAA1217, KIDINS220, KIF13B, KIF1A, KIF1B, KIF21A, KIF3A, KIF3B, KIF5B, KIF5C, KIF9, KLC2, KLF10, KLF6, KLF9, KLHDC2, KLHDC3, KLHL29, KLHL3, KLK11, KPNA6, KRT10, KRT18, KRT8, KRTCAP2, KRTCAP3, KTN1, LAGE3, LAMTOR1, LAMTOR5, LAPTM4A, LARP1, LARP6, LCMT1, LCORL, LDAF1, LDLR, LDOC1, LETMD1, LGALS3BP, LGI1, LGMN, LIMCH1, LLGL2, LMAN1, LMAN2, LMCD1, LMNA, LMO7, LNPEP, LRP11, LRPAP1, LRRC23, LRRC42, LRRC59, LRRFIP1, LSM4, LSR, LTAP1, LTBP3, LTBR, LURAP1L, LY6H, LYRM1, LYRM4, LYSMD2, MACROD1, MACROH2A1, MACROH2A2, MADD, MAFF, MAGED1, MAGED2, MAGEF1, MAGI1, MALSU1, MAN1A1, MANBAL, MAOA, MAP1B, MAP1LC3A, MAP2K3, MAP2K6, MAP3K13, MAP7, MAP9, MAPK8IP1, MAPRE3, MAPT, MARCKSL1, MARK2, MARVELD2, MAST4, MAZ, MBOAT4, MC4R, MCEE, MCFD2, MCUR1, MDH1, MDP1, MEA1, MEAF6, MED25, MEIS2, METTL5, MFF, MGLL, MGST2, MGST3, MICOS13, MIDEAS, MIEN1, MIF, MINDY3, MKNK2, MLEC, MLF1, MLF2, MLPH, MLXIP, MLXIPL, MMADHC, MMP24OS, MOCS2, MORF4L2, MORN2, MPC1, MPC2, MRAP2, MRFAP1, MRNIP, MRPL14, MRPL17, MRPL19, MRPL20, MRPL21, MRPL22, MRPL24, MRPL27, MRPL33, MRPL34, MRPL36, MRPL40, MRPL41, MRPL43, MRPL51, MRPL52, MRPL54, MRPL57, MRPS15, MRPS16, MRPS18C, MRPS21, MRPS26, MRPS34, MS4A8, MSI2, MSMB, MSRB2, MT-ATP8, MT-CO3, MT-ND1, MT-ND4L, MT1A, MT1E, MT1F, MT1G, MT1M, MTCH1, MTCH2, MTFR1L, MTHFS, MTIF3, MTLN, MTSS2, MTUS1, MVB12B, MXRA7, MYEF2, MYG1, MYH14, MYL6B, MYO1B, MYO1E, MYRF, MYT1L, MZF1, NAA20, NAA38, NAA60, NAAA, NAPA, NAT14, NAV2, NAXE, NBAS, NCALD, NCAM1, NCOR2, NDFIP1, NDRG4, NDST1, NDUFA1, NDUFA12, NDUFA2, NDUFA3, NDUFA5, NDUFA6, NDUFA8, NDUFAB1, NDUFAF2, NDUFAF3, NDUFAF8, NDUFB1, NDUFB10, NDUFB11, NDUFB2, NDUFB3, NDUFB4, NDUFB5, NDUFB6, NDUFB7, NDUFB9, NDUFC1, NDUFS2, NDUFS3, NDUFS4, NDUFS5, NDUFS6, NDUFS7, NDUFS8, NDUFV1, NDUFV2, NDUFV3, NEBL, NECTIN2, NEDD4L, NEDD8, NEDD9, NEFL, NEFM, NELFE, NENF, NEU1, NEURL1, NFASC, NFE2L1, NFIA, NFIC, NFKBIA, NFKBIL1, NFU1, NGRN, NHP2, NIPSNAP1, NISCH, NIT1, NKX2-2, NKX6-3, NLRP1, NME3, NME4, NMRAL1, NNMT, NOL3, NOL4, NOL7, NONO, NOS1AP, NPDC1, NPM1, NPM2, NPR1, NR1D1, NR4A1, NREP, NRSN2, NSA2, NSFL1C, NSG2, NT5C3B, NTM, NTRK2, NUAK1, NUCB2, NUCKS1, NUDC, NUDCD2, NUDT14, NUDT2, NUDT3, NUDT4, NUDT9, OAZ2, OBSL1, OCIAD1, OCIAD2, OGFOD3, OGG1, OLA1, OLFM2, ONECUT2, ONECUT3, OPTN, OS9, P4HB, P4HTM, PABPN1, PAF1, PAFAH1B3, PAIP1, PAIP2B, PALLD, PAM, PAPSS1, PARD3, PARD6A, PARK7, PARM1, PARP6, PBX1, PBX3, PCBD1, PCBP2, PCCB, PCGF1, PCLO, PCMT1, PCOLCE2, PCSK1, PCSK1N, PCSK2, PCYOX1, PDAP1, PDCD5, PDCD6, PDE4DIP, PDHB, PDHX, PDIA3, PDIA6, PDK4, PDLIM1, PDLIM5, PDXDC1, PDXK, PDZD8, PEBP1, PEG10, PEMT, PEPD, PER2, PERP, PFDN1, PFDN2, PFDN5, PFN2, PGRMC1, PHB1, PHF1, PHGR1, PHPT1, PIAS4, PIGF, PIGP, PIGT, PIM3, PIN1, PIN4, PINK1, PKIB, PKIG, PKM, PLA2G12A, PLAAT3, PLAC8, PLD3, PLEKHA6, PLEKHB1, PLIN3, PLPP5, PLPPR2, PLXNA2, PLXNB1, PMM1, PMVK, PNKD, PNMA1, PNMA2, PODXL2, POLD2, POLDIP2, POLR1D, POLR2I, POLR2K, POLR2L, POLR3GL, POLR3K, PON2, PON3, PPA1, PPA2, PPDPF, PPIB, PPIG, PPL, PPM1G, PPP1CB, PPP1R14C, PPP1R16A, PPP1R37, PPP2R1A, PPP2R1B, PPP2R2B, PPP6R2, PQBP1, PRADC1, PRDX1, PRDX2, PRDX3, PRDX4, PRDX5, PRELID1, PREPL, PRKAR1A, PRKAR2B, PRKCSH, PRKCZ, PRLR, PROC, PROX1, PRPF19, PRR7, PRRG4, PRUNE2, PRXL2A, PRXL2C, PSMB5, PSMB6, PSMB7, PSMC1, PSMC3, PSMC4, PSMC5, PSMD1, PSMD2, PSMD3, PSMD4, PSMD8, PSMF1, PSMG1, PTGES2, PTGES3, PTGR1, PTMS, PTOV1, PTP4A1, PTPMT1, PTPRF, PTPRJ, PTPRN, PTPRN2, PTPRT, PTRH1, PTS, PTTG1IP, PURA, PYURF, QDPR, QTRT1, R3HCC1, RAB10, RAB11A, RAB11B, RAB11FIP1, RAB13, RAB17, RAB1A, RAB24, RAB25, RAB26, RAB2A, RAB36, RAB3B, RAB3IP, RAB40B, RABL6, RAC3, RAI2, RAN, RANBP1, RANBP3, RAP1GAP2, RASD1, RASSF7, RBFOX2, RBP1, RBP4, RBPMS, RCAN2, RDH11, REC8, REEP3, REEP5, RELB, REPIN1, RETREG1, RETREG2, REV3L, RFX2, RFX6, RGL1, RGN, RGS17, RHBDD2, RHEB, RHOB, RHOBTB3, RIDA, RIMBP2, RING1, RIPK4, RNASE4, RNASEH2C, RND1, RNF11, RNF114, RNF14, RNF150, RNF167, RNF181, RNF19A, ROGDI, ROMO1, RPAIN, RPH3AL, RPL26L1, RPL3, RPL36AL, RPL7L1, RPRD1A, RPS19BP1, RPS26, RPS27L, RSPRY1, RTCB, RTKN, RTL8A, RTL8C, RTN1, RTN3, RTN4, RUNDC1, RUNDC3A, RUSC1, RWDD1, SAMD4B, SAMD5, SAMM50, SAP18, SAR1B, SAT2, SBDS, SBK2, SCAMP5, SCAND1, SCARB1, SCARB2, SCCPDH, SCG2, SCG3, SCG5, SCGN, SCOC, SCP2, SCRN1, SDC2, SDC4, SDF2L1, SDHC, SEC11C, SEC13, SEC61B, SEC62, SECISBP2, SELENOH, SELENOK, SELENOM, SELENOP, SELENOW, SEM1, SEMA3E, SEPHS2, SERINC1, SERINC5, SERPINA1, SERPINA6, SERPINB6, SERPINE2, SERPINI1, SERTAD3, SEZ6L2, SF3B6, SGCB, SGCE, SGMS2, SH3BP4, SH3YL1, SHC4, SIK2, SIL1, SIVA1, SKIC8, SKP1, SLAMF9, SLC12A5, SLC16A11, SLC22A17, SLC23A2, SLC25A1, SLC25A25, SLC25A33, SLC25A39, SLC25A4, SLC26A7, SLC29A4, SLC35A4, SLC35B1, SLC35F3, SLC36A4, SLC37A4, SLC39A7, SLC39A9, SLC6A17, SLC7A1, SLC9D1, SLIRP, SMAD5, SMARCA1, SMARCB1, SMC6, SMDT1, SMIM14, SMIM19, SMIM22, SMIM26, SMOC1, SMPD1, SMPDL3A, SMS, SMURF1, SNAP25, SNRNP25, SNRPG, SNRPN, SNX17, SOCS2, SOD1, SORBS2, SORT1, SOX9, SPAG16, SPAG7, SPATA2, SPATA2L, SPATA33, SPATC1L, SPATS2, SPATS2L, SPCS1, SPCS2, SPECC1, SPINT1, SPINT2, SPR, SPRY2, SPRYD3, SPTAN1, SPTBN1, SPTSSB, SQSTM1, SRA1, SRF, SRGAP3, SRP14, SRP19, SRPRB, SRSF9, SSBP4, SSR3, SSR4, SSTR2, ST13, ST18, ST3GAL6, ST6GAL1, ST8SIA3, STARD10, STK16, STMN1, STMN3, STOML2, STUB1, STX1A, STXBP1, STXBP6, SUCLG1, SUGT1, SUMO2, SUN1, SURF1, SURF2, SUSD4, SV2A, SVIP, SVOP, SWI5, SYP, SYT11, SYT13, SYT17, SYT4, SYT5, TACC2, TAF9, TAFA1, TAFA5, TBC1D8, TBCA, TBCB, TCAF1, TCAF2, TCEA2, TCEAL1, TCEAL2, TCEAL3, TCEAL4, TCEAL5, TCEAL8, TCEAL9, TCTN1, TDP2, TEAD1, TECR, TENT5A, TEX264, TFF3, TGFBR3, TGFBR3L, TGOLN2, THAP4, THAP7, THOC3, THOC7, THRA, THSD4, THYN1, TICAM1, TIMCC, TIMM13, TIMM17B, TIMM8B, TIMP1, TIPARP, TJP1, TM4SF20, TM4SF4, TM4SF5, TM7SF2, TMC4, TMCO1, TMED1, TMED10, TMED2, TMED3, TMED4, TMED7, TMED8, TMED9, TMEM130, TMEM141, TMEM147, TMEM14A, TMEM14C, TMEM160, TMEM176A, TMEM176B, TMEM18, TMEM200A, TMEM205, TMEM208, TMEM214, TMEM219, TMEM220, TMEM51, TMEM53, TMEM59, TMEM59L, TMEM86B, TMEM9, TMPRSS6, TMX4, TNFRSF12A, TNFRSF21, TNPO1, TNR, TOLLIP, TOM1L1, TOR1AIP2, TOX, TP53I13, TP53I3, TP53INP1, TP53INP2, TPCN1, TPD52, TPGS2, TPI1, TPM1, TPST2, TRAP1, TRAPPC12, TRAPPC2B, TRAPPC2L, TRAPPC3, TRAPPC4, TRAPPC9, TRIB1, TRIM2, TRNP1, TRPC4, TRPT1, TSEN34, TSHZ2, TSPAN12, TSPAN13, TSPAN3, TSPAN31, TSPAN7, TSPYL1, TSR2, TSSC4, TSTD1, TTC1, TTC3, TTC8, TTLL6, TTLL7, TTR, TUBA1A, TUBA8, TUBB2A, TUBB4B, TUBG2, TUFM, TUSC3, TXLNA, TXNDC15, TXNDC17, TXNL1, TXNL4A, UBA2, UBALD1, UBB, UBE2B, UBE2D2, UBE2H, UBL5, UBXN1, UBXN4, UCHL1, UFC1, UFD1, UGDH, UNC80, UPF3A, UQCC2, UQCC3, UQCC5, UQCR10, UQCR11, UQCRB, UQCRC1, UQCRFS1, UQCRQ, UROD, USH1C, USP11, USP22, VDAC2, VDAC3, VEGFB, VIL1, VPS25, VPS28, VPS29, VPS41, VPS54, VSTM2L, VTI1B, VTN, VWA1, VWA5B2, WASHC2A, WASHC3, WASL, WBP1, WBP4, WDR13, WDR54, WDR59, WDR6, WDR83OS, WEE1, WLS, WNT2B, WNT4, WWC1, XBP1, XPA, XRCC1, XRCC5, XTBD1, YIF1A, YIPF2, YIPF3, YIPF4, YIPF6, YPEL2, YWHAE, YWHAH, YWHAQ, ZBED11, ZBTB16, ZC3H12A, ZC3H14, ZCRB1, ZDHHC4, ZFAND2B, ZFAND5, ZFAND6, ZFHX3, ZFPL1, ZFTRAF1, ZFYVE21, ZKSCAN1, ZMYND8, ZNF22, ZNF24, ZNF326, ZNF428, ZNF483, ZNF503, ZNF511, ZNF580, ZNF593, ZNF618, ZNF622, ZNF664, ZNG1A, ZNHIT1

Column: 12967_2022_3424_MOESM4_ESM.xlsx-20-gene
Caption: (Fig. 1B). Significantly differentially expressed genes in each cluster are shown in Additional file **4**  Additional file 4. Table S2. List of signature genes expressed in cell clusters
Genes (461): AAK1, ABHD17A, ABI3, ACAA2, ACAP1, ACP1, ACTN4, ACTR3, ADAM8, ADD1, ADD3, ADGRE5, ADGRG1, ADSS2, AKNA, ALOX5AP, ANXA6, AOAH, APBB1IP, APMAP, APOBEC3C, APOBEC3G, APOL6, ARAP2, AREG, ARF6, ARHGAP25, ARHGAP30, ARHGAP9, ARHGDIB, ARHGEF1, ARHGEF3, ARID4B, ARL4C, ARL6IP5, ARPC2, ARPC5L, ATM, ATP2B4, ATP8A1, AUTS2, B2M, BAX, BHLHE40, BIN1, BIN2, BPTF, BSG, BST2, BTN3A2, BUB3, BZW1, C12orf75, C1orf21, C9orf78, CA5B, CALM1, CALR, CAP1, CAPN2, CASP4, CASP8, CAST, CBLB, CCDC107, CCDC12, CCDC69, CCDC85B, CCDC88C, CCL3, CCL4, CCL4L2, CCL5, CCND2, CCND3, CCSER2, CD160, CD164, CD2, CD244, CD247, CD300A, CD38, CD47, CD53, CD7, CD96, CD99, CDC42, CDC42SE1, CDK17, CDK2AP2, CELF2, CEMIP2, CEP78, CFL1, CFLAR, CHST12, CLEC2B, CLIC1, CLIC3, CMC1, CMTM3, CNOT2, CORO1A, CRBN, CRIP1, CSK, CST7, CTDSP1, CTSC, CTSW, CX3CR1, CYBA, CYFIP2, CYRIB, DBI, DDIT4, DDOST, DEF6, DENND2D, DGKZ, DHRS7, DIAPH1, DIP2A, DNAJB6, DNAJC1, DNMT1, DOK2, DRAP1, DUSP2, ECH1, EFHD2, EIF3G, EMP3, ENSA, ETS1, EVL, FAM177A1, FBXO7, FBXW5, FCER1G, FCGR3A, FCRL6, FGD3, FGFBP2, FGR, FKBP11, FLI1, FLNA, FMNL1, FOSL2, FOXN3, FYN, FYRD1, G6PD, GATA3, GBP5, GFOD1, GIMAP4, GIMAP7, GLG1, GLIPR2, GNG2, GNLY, GNPTAB, GOLGA7, GPATCH8, GPR65, GSTP1, GUK1, GYPC, GZMA, GZMB, GZMH, GZMM, H1-4, HCST, HDDC2, HELZ, HLA-A, HLA-B, HLA-C, HLA-E, HLA-F, HMGB1, HMGN3, HMGN4, HMOX2, HNRNPA2B1, HOPX, HSH2D, HSPE1, ICAM3, ID2, IDH2, IER2, IFITM1, IFITM2, IKZF1, IKZF3, IL10RA, IL2RB, IL2RG, IL32, IMP3, INPP5D, IQGAP1, IQGAP2, IRF1, ISG20, ITGA4, ITGAL, ITGAM, ITGB1, ITGB2, ITGB7, JAK1, KCNAB2, KIR2DL3, KLRB1, KLRC1, KLRC3, KLRD1, KLRF1, KMT2E, LAIR1, LAIR2, LAMP1, LASP1, LAT, LAT2, LCK, LCP1, LDHA, LIMD2, LITAF, LMAN2, LNPEP, LPCAT1, LSP1, LY6E, LYAR, MACF1, MAF1, MAGOH, MAP3K8, MAPK1, MAPRE2, MAT2B, MATK, MBP, MCTP2, MED10, MOB4, MPG, MRPS6, MSN, MVD, MYL12A, MYL12B, MYO1F, MYO1G, NAP1L4, NARF, NCAM1, NCBP2AS2, NCOR1, NCR1, NCR3, NDUFB7, NDUFV1, NFATC2, NFATC3, NHERF1, NKG7, NT5C, OPTN, OSTF1, P2RY8, PARP8, PAXX, PCSK7, PDIA3, PFN1, PIK3R1, PITPNC1, PLAAT4, PLAC8, PLEK, PLEKHA2, PLEKHF1, PNISR, POLR2G, POLR3GL, PPIA, PPP1CA, PPP1R12A, PPP1R18, PPP2R5C, PPP3CC, PRDM1, PRF1, PRKACB, PRKCH, PRKX, PRMT2, PRSS23, PSMA5, PSMB10, PSMB8, PSMB9, PSME1, PSME2, PSTPIP1, PTGDR, PTGER2, PTPN12, PTPN18, PTPN2, PTPN22, PTPN4, PTPN6, PTPN7, PTPRA, PTPRC, PTPRCAP, PXN, PYHIN1, RAB29, RAB5IF, RAB8A, RAB8B, RAB9A, RAC2, RALGAPA1, RALY, RAP1B, RASA2, RASA3, RASAL3, RASSF1, RASSF5, RBBP4, RBM39, REL, RFTN1, RHOC, RHOF, RIN3, RNF115, RNF125, RNF166, RNF167, RNF213, RO60, RORA, RPA2, RPS19BP1, RPS6KA1, RSRP1, RUNX3, S1PR5, SAMD3, SASH3, SCP2, SDF4, SELPLG, SF3B2, SH2D1A, SH2D1B, SH2D2A, SH3BP1, SH3KBP1, SHFL, SHISA5, SIGIRR, SKAP1, SLA, SLA2, SLC1A5, SLC38A1, SLC44A2, SLFN5, SMAP1, SOCS1, SPN, SPON2, SPSB3, SRGN, SRP9, SRSF2, SSBP4, SSNA1, STARD3NL, STAT4, STK10, STK38, STK4, STOM, SUN2, SYNE1, SYNE2, SYTL1, SYTL3, TADA3, TAP1, TBC1D10C, TBCB, TBCC, TBX21, TES, TFDP2, TGFB1, TGFBR3, TINF2, TLE4, TLE5, TMBIM1, TMC6, TMC8, TNFAIP3, TNFRSF1B, TOX, TPI1, TPM3, TPST2, TRAF3IP3, TRAPPC1, TSC22D4, TSEN54, TSPAN14, TSPAN32, TTC38, TUBA4A, TWF2, TXK, TXNIP, TYROBP, UBB, UBE2F, UBE2I, UBE2L6, UCP2, UTRN, VAMP2, VAMP8, VPS37B, WAS, WDR1, WIPF1, XBP1, XCL1, XCL2, YWHAZ, ZAP70, ZBTB1, ZBTB38, ZC3H12A, ZEB2, ZNF800

Column: 12967_2022_3424_MOESM4_ESM.xlsx-21-gene
Caption: (Fig. 1B). Significantly differentially expressed genes in each cluster are shown in Additional file **4**  Additional file 4. Table S2. List of signature genes expressed in cell clusters
Genes (613): A2M, ABCA6, ABCA8, ABCC9, ABI3BP, ABL2, ACADVL, ACTA2, ACTN1, ADAMTS1, ADAMTS4, ADD3, ADH1B, ADH5, ADI1, ADIRF, AEBP1, AHCYL1, AHNAK, AKAP12, AKR1C1, ALDH1A1, ANAPC11, ANGPTL4, ANK2, ANO6, ANXA1, ANXA2, ANXA5, AP2A1, APOD, APOE, APP, ARF4, ARHGAP10, ARID5B, ARL1, ARL2, ASPH, ASPN, ATF3, ATG101, ATP1B3, ATP2A2, ATRAID, AZI2, B4GALT1, BAG3, BCAP29, BDH2, BEX3, BGN, BOC, BSG, BST2, BTG3, C11orf96, C12orf57, C16orf89, C1R, C1S, C1orf21, C3, C7, CALD1, CALU, CAV1, CAVIN1, CAVIN3, CCDC102B, CCDC80, CCL2, CCN1, CCN2, CD151, CD248, CD302, CD34, CD59, CD63, CD81, CD9, CD99, CDK4, CDKN1A, CEBPB, CEBPD, CERCAM, CFB, CFD, CFH, CHID1, CHPF, CHRDL1, CILP, CKAP4, CLEC11A, CLIC4, CLU, CNN3, COL12A1, COL14A1, COL16A1, COL18A1, COL1A1, COL1A2, COL3A1, COL4A1, COL4A2, COL5A1, COL5A2, COL6A1, COL6A2, COL6A3, COPS8, COX7A1, CPQ, CPXM1, CREB5, CREG1, CRISPLD2, CRTAP, CRYAB, CSRP1, CST3, CTSA, CTSC, CTSF, CTSK, CTSL, CTTN, CXCL12, CXCL14, CXCL2, CYB5R3, CYBRD1, CYP1B1, CZIB, DAB2, DAD1, DCLK1, DCN, DDAH2, DDR2, DKK3, DLC1, DNAJA1, DPT, DPYSL3, DST, DSTN, DYNLL1, EBF1, ECM1, EEA1, EFEMP1, EFEMP2, EGFR, EGR1, EGR3, EHD2, EIF1B, EIF4A3, ELL2, ELN, ELOC, EMILIN1, EMP1, EMP2, ENG, EPAS1, EPB41L2, EPHX1, EPS8, ERGIC3, ESD, ESYT2, F10, F3, FAM114A1, FAM162A, FAM3C, FBLN1, FBLN2, FBLN5, FBN1, FCGRT, FERMT2, FGF7, FGFR1, FHL1, FHL2, FILIP1L, FKBP10, FKBP7, FMOD, FN1, FNDC3B, FOS, FOSB, FOSL1, FOSL2, FOXF1, FOXO3, FSTL1, FSTL3, FUNDC2, FXYD1, GABARAPL1, GADD45B, GALNT2, GAS6, GEM, GFPT2, GGT5, GINM1, GLA, GLMP, GLT8D2, GLUD1, GLUL, GNG11, GNG12, GPAA1, GPC3, GPNMB, GPRC5A, GPX3, GPX4, GRINA, GSN, GSTM3, GSTP1, GUK1, H2AJ, HAS1, HAS2, HCFC1R1, HDLBP, HEBP1, HES4, HEXA, HEXB, HMOX1, HNRNPAB, HSP90AB1, HSP90B1, HSPA1A, HSPA1B, HSPB1, HSPB6, HSPB8, HSPD1, HSPG2, HTRA1, HTRA3, ID1, ID3, ID4, IFI27, IFI27L2, IFITM3, IGF1, IGFBP4, IGFBP5, IGFBP6, IGFBP7, IL1R1, IL6, IL6ST, ILK, IMPDH2, ISLR, ITGA5, ITGAV, ITGB1, ITM2A, ITM2B, JUN, JUNB, KCNE4, KDELR1, KDELR2, KLF4, KLF9, LAMA2, LAMA4, LAMB1, LAMB2, LAMC1, LAMP1, LAMP2, LAPTM4A, LARP6, LDHA, LENG8, LEPROT, LGALS1, LGALS3, LGALS3BP, LGMN, LHFPL6, LIMA1, LMAN1, LMNA, LOX, LPP, LRP1, LTBP1, LTBP3, LTBP4, LTBR, LUM, LY6E, MAFF, MAGED1, MAGED2, MAP1B, MAP1LC3A, MAP3K20, MAP4, MARCKS, MAT2A, MCFD2, MCL1, MDK, MEDAG, MEST, MFAP2, MFAP4, MFAP5, MFGE8, MGP, MGST1, MGST3, MIF, MMP14, MMP19, MMP2, MMP23B, MORF4L2, MPZL1, MRC2, MRFAP1, MRGPRF, MT1A, MT1E, MT1M, MT2A, MTCH1, MTUS1, MXRA8, MYADM, MYC, MYL6B, MYL9, NAF1, NBL1, NCOA7, NDN, NDRG1, NDRG2, NECTIN2, NEGR1, NENF, NFATC1, NFATC2, NFE2L2, NFIA, NFIB, NFIC, NFIL3, NFKBIZ, NID1, NME2, NME4, NNMT, NOLC1, NR2F1, NR2F2, NR4A1, NR4A3, NRP1, NTRK2, NUCB1, NUCB2, NUCKS1, NUDT4, NUPR1, OAF, OAT, OGN, OLFML1, OLFML2B, OLFML3, OS9, OSMR, OSTC, P4HB, PABPC4, PALLD, PAM, PARVA, PCOLCE, PCYOX1, PDGFRA, PDGFRB, PDGFRL, PDIA6, PDK4, PDLIM1, PDLIM4, PDLIM5, PDLIM7, PDPN, PEA15, PGRMC1, PHGDH, PHLDA1, PHLDB1, PHPT1, PIGT, PLA2G2A, PLAC9, PLAGL1, PLAT, PLD3, PLOD1, PLOD2, PLPP1, PLPP3, PLS3, PLTP, PMP22, PNRC1, PODN, POLR2L, PPIB, PPIC, PRDX1, PRDX4, PRDX6, PRELP, PRNP, PROS1, PRRX1, PRSS23, PSAP, PSMB5, PTGDS, PTMS, PTTG1IP, PXDC1, QSOX1, RAB13, RAB34, RAB7A, RABAC1, RAMP2, RARRES1, RARRES2, RASD1, RASL11A, RBMS1, RBMS3, RBPMS, RCAN1, RCN1, RCN3, REXO2, RHEB, RHOB, RHOBTB3, RHOC, RNASE4, RND3, RNH1, RRBP1, RSPO3, RTL8C, RTN4, RUNX1, S100A10, S100A13, S100A16, S100A6, SASH1, SCARA5, SCARB2, SCPEP1, SCRG1, SDC2, SDF4, SELENBP1, SELENOM, SELENOP, SELENOS, SELENOW, SEM1, SERF2, SERPINE1, SERPINE2, SERPINF1, SERPING1, SERPINH1, SERTAD1, SFRP2, SFRP4, SGCB, SGCE, SH3D19, SHC1, SLC19A2, SLC38A2, SLC39A1, SLIT3, SLPI, SMIM3, SMOC2, SNAI2, SOCS3, SOD3, SORBS3, SOX4, SPAG9, SPARC, SPARCL1, SPART, SPATS2L, SPON1, SPON2, SPRY1, SPRY2, SPSB1, SPTAN1, SPTBN1, SPTSSA, SRPX, SRPX2, SSBP2, STOM, SULF1, SVIL, TACC1, TAGLN, TCEAL4, TCEAL9, TCF4, TENT5A, TFPI, TGFB1I1, TGFBR3, TGIF1, THAP2, THBS1, THBS2, THY1, TIMM13, TIMP1, TIMP2, TIMP3, TIPARP, TLNRD1, TMED3, TMED5, TMEM14C, TMEM176A, TMEM176B, TMEM35B, TMEM59, TMEM98, TMT1A, TNFAIP6, TNFRSF12A, TNFRSF1A, TNXB, TPM1, TPM2, TPM4, TPST1, TRIB1, TSC22D1, TSC22D2, TSHZ2, TSPAN3, TSPAN4, TUBB, TUBB2A, TUBB6, TXN, UACA, UAP1, UBC, UGCG, UGDH, UGP2, VASN, VAT1, VCAN, VCL, VEGFA, VGLL4, VIM, VMP1, WLS, WWTR1, YBX3, YIF1A, YWHAG, ZBTB20, ZFAND5, ZFP36, ZFP36L1

Column: 12967_2022_3424_MOESM9_ESM.xlsx-C1-Mye-Table_S7_List_of_signature_genes_expressed_in_myeloid_immune_cell_subclusters_Related_to_Figure_5
Caption: (Fig. 5A). Significantly differentially expressed genes in each subcluster are shown in Additional file **9**  Additional file 9. Table S7. List of signature genes expressed in myeloid immune cell subclusters, Related to Figure 5
Genes (311): ABCA1, ACOT9, ACSL1, ACSL3, ADGRE2, ADGRE5, ADM, AFF4, AGO2, AMPD2, ANPEP, ANXA1, ANXA5, APOBEC3A, AQP9, AREG, ARHGDIA, ARL4A, ASPH, ATP13A3, ATP1A1, ATP1B3, ATP2B1, B3GNT5, B4GALT1, B4GALT5, BASP1, BCL2A1, BCL3, BIRC3, BNIP3L, BTG1, BZW1, C5AR1, CCL20, CCL3, CCL3L1, CCL4, CCNH, CCRL2, CD300E, CD44, CD52, CD55, CD63, CD99, CDC37, CDKN1A, CEBPB, CEBPD, CFD, CFLAR, CHD1, CHMP1B, CHMP4B, CHSY1, CLEC4E, COXFA4L3, CRADD, CREM, CSNK1D, CSRNP1, CTNNB1, CTSL, CXCL2, CXCL3, CXCL8, CYCS, DDX3X, DENND3, DENND5A, DNAAF1, DNAJA1, DNAJB1, DNMBP, DNTTIP2, DSE, DUSP2, EAF1, EHD1, EIF1, EIF1B, EIF4A3, EIF4E, ELF1, ELL2, EMD, EMILIN2, EMP1, EMP3, EPB41L3, EREG, ETF1, ETS2, EZR, FAM107B, FCAR, FCER1G, FCN1, FLNA, FNDC3B, FOSB, FOSL2, FOXO3, FPR1, FPR2, FTH1, FURIN, G0S2, GABARAPL1, GADD45B, GK, GLUL, GNA15, GPAT4, GPCPD1, GRINA, GSTO1, GUK1, H3-3B, HBEGF, HCST, HGSNAT, HIF1A, HLA-B, HMOX1, ICAM1, IER3, IL1B, IL1R2, IL1RAP, IL1RN, IL4R, INSIG1, IRAK1, IRAK2, IRAK3, IRS2, ITGA5, ITGAX, IVNS1ABP, JARID2, JMJD1C, JMJD6, JOSD1, JUND, KCTD20, KDM6B, KYNU, LAPTM5, LCP2, LDLR, LITAF, LMNA, LPCAT1, MAFB, MAFF, MAP1LC3B, MAP2K1, MAP3K8, MAPKAPK2, MARCKS, MAT2A, MCEMP1, MCL1, METRNL, MMP19, MPHOSPH6, MT-CO3, MT1E, MT1F, MT1G, MT1X, MT2A, MXD1, MYADM, MYO1G, MYO9B, NAMPT, NDEL1, NDRG1, NFAT5, NFE2L2, NFKB1, NFKB2, NFKBIA, NFKBIZ, NINJ1, NLRP3, OLR1, OSM, OXSR1, PAPSS2, PDE4A, PDE4B, PDE4D, PELI1, PER1, PFDN5, PFKFB3, PHACTR1, PHC2, PHLDA1, PHLDA2, PIM3, PLAUR, PLEK, PLIN2, PLK3, PLSCR1, PNP, PNPLA8, PNRC1, POLR1F, POR, PPIF, PPP1CB, PPP1R15A, PPP1R15B, PRNP, PTGER2, PTGS2, PTK2B, PTPN1, RAB20, RAB31, RASGEF1B, RBKS, REL, RELB, RGCC, RHBDD2, RILPL2, RIPK2, RNF144B, RNF145, RNF19B, RPS16, RPS9, RUNX1, RYBP, S100A10, S100A9, SAMSN1, SAR1A, SAT1, SDC4, SDCBP, SELENOK, SERPINB1, SERPINB2, SERPINB9, SERTAD1, SH3BP5, SIPA1L1, SKIL, SLA, SLC11A1, SLC25A37, SLC2A3, SLC43A2, SLC7A5, SNX9, SOD2, SPAG9, SPHK1, SRGN, STX11, SYAP1, TAMALIN, TET2, TFRC, TGIF1, THAP2, THBD, THBS1, TIMP1, TLR2, TMEM120A, TNFAIP3, TNFRSF1B, TNIP1, TOM1, TOP1, TP53INP2, TPM4, TPT1, TREM1, TRMT6, TUBB4B, TUBB6, TYMP, UBAP1, UBC, UPP1, USP36, VAPA, VCAN, VEGFA, VIM, VPS37B, WARS1, WTAP, XBP1, YBX3, ZBTB43, ZC3H12A, ZEB2, ZFAND5, ZFYVE16, ZNF267

Column: 12967_2022_3424_MOESM9_ESM.xlsx-C2-Mye-gene
Genes (48): AIF1, ARPC3, ATP5F1E, ATP5MC2, COX4I1, CSTA, CTSS, EGR1, ELOB, FAU, FCER1G, FOS, GABARAP, GNB1, H3-3A, IER2, IFI30, IFITM2, LST1, LYZ, MNDA, MT-CO2, MT-ND1, MT-ND2, MT-ND4, MYL6, PTEN, RBP7, RPL11, RPL30, RPL34, RPL39, RPL6, RPS13, RPS24, RPS7, S100A10, S100A11, S100A12, S100A4, S100A6, S100A8, SERF2, SERP1, SH3BGRL3, TMA7, TSPO, TYROBP

Column: 12967_2022_3424_MOESM9_ESM.xlsx-C3-Mye-gene
Genes (288): ADCY7, AGO4, AGTRAP, AHNAK, ALDOA, ANKRD13D, AP1S2, APLP2, APOBR, APRT, ARAP1, ARHGAP30, ARHGAP4, ARHGAP9, ARL6IP4, ARPC1B, ARPC4, ASGR1, ASGR2, ATG16L2, ATG3, ATP5F1D, ATP5MJ, BIN2, BLVRA, BLVRB, BRI3, BRK1, BTG2, C19orf38, CALHM6, CAPN2, CAPNS1, CARD16, CASP1, CCDC85B, CCNY, CD14, CD1D, CD33, CD36, CD48, CD52, CDA, CDC42EP3, CDKN2D, CERS2, CFD, CFP, CLEC12A, CLEC7A, CMTM3, CNPY3, COPS9, CORO1A, COTL1, COX4I1, COX5B, CPPED1, CREB5, CRIP1, CRTAP, CSF3R, CSK, CSTA, CTDSP1, CTDSP2, CTSS, DENND10, DGKZ, DOK2, DOK3, EFHD2, EGR1, EGR2, EHBP1L1, EID1, EIF2S2, EIF3F, EIF3G, EIF3M, EIF4A1, EIF4EBP1, EVI2B, FAM110A, FBXL5, FCN1, FGR, FIS1, FMNL1, FOS, FYB1, GAS7, GIMAP1, GIMAP7, GLRX, GMFG, GNAI2, GPSM3, GRK2, GSTK1, GTF2I, H1-10, HACD4, HLA-B, HNMT, HNRNPD, HSBP1, ICAM3, IER2, IFI30, IL10RA, IL17RA, IMP3, IMPDH1, IRF1, ITGB2, JAML, JOSD2, JTB, JUNB, KCNK6, KCTD12, KIAA0930, KLF2, LAMTOR1, LAT2, LGALS1, LGALS2, LILRA2, LILRB1, LILRB2, LIMD2, LMO2, LRP1, LRRC25, LSP1, LTA4H, LY86, LYL1, LYST, LYZ, MAP3K1, MAP3K3, METAP2, MGST1, MICOS10, MNDA, MPEG1, MRPL20, MRPL23, MRPL33, MRPL52, MRPS34, MSRB1, MTIF3, MYO1F, MYO1G, NAAA, NACC2, NADK, NAGK, NAIP, NBPF19, NCF1, NCF2, NDUFAB1, NDUFB1, NFAM1, NICOL1, NLRP1, NOTCH2, NRG1, NRGN, NRROS, NUP214, OAZ1, OGFRL1, OSCAR, PABPN1, PDLIM2, PECAM1, PFDN4, PFDN5, PGLS, PLAC8, PLEKHO1, PLXNB2, PNKD, POLR1D, POU2F2, PPBP, PPP1R18, PPP1R9B, PRAM1, PRELID1, PRKCB, PRKCD, PSMB8, PSTPIP1, PTAFR, PTP4A2, PTPN18, PTPN6, PXN, PYCARD, RAB32, RAB5IF, RAC2, RBKS, RGS19, RHOG, RNASEK, RNF166, RPL17, RPL26, RPL35A, RPL36A, RPL37A, RPS10, RPS14, RPS17, RXRA, S100A4, S100A6, S100A8, S100A9, SAMHD1, SASH3, SAT2, SCAND1, SF3B5, SH3BGRL3, SH3BP2, SIRPB1, SLC7A7, SMARCD3, SNX17, SPG21, SPI1, SRA1, STK38, STX10, SULT1A1, SYF2, SYK, TALDO1, TESC, TIMP2, TKT, TMEM176A, TMEM176B, TMEM219, TMEM256, TNFAIP2, TNFSF10, TPGS1, TRA2B, TRAPPC5, TRIM8, TSPO, TUBA1A, TWF2, TXNDC17, TXNIP, TYROBP, UBE2R2, UBXN11, UQCR10, USP3, VAMP2, VAMP8, VCAN, VSIR, VTI1B, WAC, WASF2, WSB1, YPEL3, YWHAB, ZBTB7A, ZDHHC7, ZFP36L1, ZNF106, ZNF385A, ZNF467, ZNF524, ZYX

Column: 12967_2022_3424_MOESM9_ESM.xlsx-C4-Mye-gene
Genes (384): ABHD2, ABHD5, ABRACL, ACAP2, ACSL1, ACTR3, ADAM10, ADAR, ADD3, AGFG1, AGTPBP1, AGTRAP, AKAP13, AKAP9, AKIRIN2, ANKRD28, ANKRD44, ANXA1, APBB1IP, APLP2, APOL6, AQP9, ARID1A, ARL4A, ARLN, ARPC5, ASPH, ATP5PO, ATP6V0E1, ATP6V1B2, ATP6V1G1, ATRX, AZI2, B2M, BACH1, BAZ1A, BEST1, BICD2, BIRC6, BLOC1S1, BLOC1S6, BNIP2, BOD1L1, BST1, C1orf162, CALM2, CARD16, CASP1, CAST, CCDC69, CCND3, CCNL1, CCNY, CCPG1, CCR1, CD163, CD1D, CD302, CD36, CD46, CD55, CD93, CDA, CDC42, CDC42EP3, CELF1, CELF2, CERT1, CKAP4, CKLF, CLEC12A, CLEC4D, CLEC4E, CMIP, CNIH4, CNTRL, CPD, CPPED1, CR1, CREB5, CRISPLD2, CSF3R, CSGALNACT2, CSTA, CTSS, CXCR4, CYB5R4, CYBB, CYP1B1, CYRIB, CYTIP, DAPP1, DAZAP2, DDX17, DDX21, DDX3Y, DDX5, DDX60L, DEK, DIAPH2, DICER1, DMXL2, DOCK8, DOK3, DPH3, DPYD, DUSP1, DUSP6, DYNLT1, DYSF, E2F3, EMB, EP300, EPSTI1, EVI2A, EVI2B, FAM111A, FAM120A, FAR1, FBXL5, FCGR1A, FCN1, FGD4, FGL2, FGR, FKBP5, FNDC3B, FOS, FOSB, FOXN2, FPR1, FPR2, FYB1, FYN, GAPT, GAS7, GASK1B, GBP1, GBP2, GCA, GIMAP1, GIMAP2, GIMAP4, GIMAP7, GLIPR2, GLRX, GNAQ, GYG1, HACD4, HEBP2, HIPK2, HIPK3, HK3, HLX, HMGB2, HNRNPU, HRH2, HSD17B11, IFI16, IFI30, IFITM2, IFNGR1, IFNGR2, IL17RA, IL1R2, IQGAP1, IRAK3, IRF1, IRS2, ITGAM, IVNS1ABP, JAK2, JAML, JDP2, KCNE3, KCTD12, KLF4, KLF6, KLF9, KMT2C, LAT2, LBR, LCOR, LCP1, LEPROT, LILRB3, LRRC25, LRRK2, LSM6, LTA4H, LYST, MAFB, MAML2, MAP3K1, MAPK14, MBD2, MBNL1, MCL1, ME2, MEGF9, METTL9, MGST1, MIS18BP1, MNDA, MOSPD2, MPEG1, MRPL33, MSL3, MT-CO1, MT-CO2, MT-ND4, MT-ND4L, MT-ND5, MT-ND6, MTMR11, MTPN, MX2, MYCBP2, N4BP2L2, NAIP, NAMPT, NCF1, NCF2, NCOA1, NCOA3, NCOR1, NFAM1, NFIL3, NFKBIZ, NIN, NMI, NPL, NPTN, NRDC, NSD1, NSD3, NUDT16, OSTF1, P2RY13, PADI4, PAG1, PAK2, PARP14, PCMT1, PER1, PGD, PHC2, PHF11, PHF3, PHIP, PKN2, PLBD1, PLXDC2, POLE4, PPM1B, PPP2R3C, PRAM1, PREX1, PSMA4, PSMB8, PSMB9, PSTPIP1, PSTPIP2, PTEN, PTPRC, PTPRE, QPCT, RAB27A, RAB5IF, RAB8B, RALB, RASSF2, RASSF3, RBM39, RBM47, RBMS1, RBP7, RCBTB2, RCSD1, RESF1, RGS18, RGS2, RHOB, RHOG, RIPOR2, RNF213, ROCK1, RPS4Y1, RTF1, S100A12, S100A8, S100A9, SAP30, SCAF11, SCIMP, SCPEP1, SELL, SEMA4D, SERPINB1, SETX, SGMS2, SH3GLB1, SH3KBP1, SHOC2, SKAP2, SLA, SLC11A1, SLC25A37, SLC36A4, SLC38A2, SLC8A1, SLTM, SMAP2, SMCHD1, SNX10, SNX27, SOCS3, SON, SP100, SP110, SPG11, SPTLC2, SRGAP2, SRGAP2B, SRGAP2C, SSH2, STAT1, STAT2, STK17B, STK38, STXBP2, SYK, TAGAP, TALDO1, TAOK3, TAP1, TASOR, TAX1BP1, TBC1D1, TFEC, TGOLN2, TKT, TLR2, TLR4, TMBIM4, TMEM154, TMEM170B, TMPO, TNFAIP3, TNFSF10, TNFSF13B, TRAPPC5, TRIB1, TRIM22, TRIP12, TSC22D3, TSPAN14, TSPO, TUT7, UBE2D1, UBE2L6, UBE2R2, USP10, USP15, USP3, USP8, VAMP5, VCAN, VMP1, VNN2, VSIR, WASHC2C, WDR26, WSB1, XAF1, XRN1, ZBTB16, ZDHHC20, ZEB2, ZFAND5, ZFP36L2, ZNF106, ZNF281, ZNF638
